Paper: PMC10995802
Gene lists read by software from the paper's tables and supplementary files (Rummagene). Names were converted to human gene symbols, whatever the organism studied; row order is not kept.

Column: main.nxml-Table_1-Gene_Name
Genes (5): PINK1, PPARGC1A, GAPDH, MAP1LC3A, PRKN
